Paper: PMC3348894
Source: Rummagene, which extracts columns of genes from supplementary tables. Genes are given as human symbols even where the study used another organism, and not in the table's order.

Column: pone.0036908.s011.docx-0-H_sapience
Caption: S9. Moreover, these analyses identified two paralogues of mll3, mll4 and set1d1b in teleosts (**Table S2**)  Orthologues of mll and SET domain genes from yeast to human.(DOCX)  Click here for additional data file
Genes (5): SETD1A, KMT2A, SETD1B, KMT2E, KMT2C
